Gene lists read by software from the paper's tables and supplementary files (Rummagene). Names were converted to human gene symbols, whatever the organism studied; row order is not kept.

Genes (46): HEY2, RPL13, WASHC2C, TAS2R14, BBC3, GLRX5, GAD1, RUFY2, TRNT1, SH3BP1, CAPRIN2, DBNDD2, LDHD, CFAP418, NUP85, ZNF558, CES1, LRRC28, AP5Z1, UPF3A, DAP3, CLDN15, RWDD2B, NDUFV3, PCDHA10, GOLGA6L4, KIAA0319L, SNRPE, LRRC27, IL36B, COG6, CDK3, CRLF3, LIMD1, DNA2, PHACTR4, TIPIN, RNF130, NIPSNAP1, DCAKD, TULP3, PCGF3, RITA1, TAS2R43, TAS2R20, SLC7A9
Column: 41467_2021_21727_MOESM13_ESM.txt--Gene
Caption: Supplementary Data 10

Paper: PMC7952575
